Gene lists read by software from the paper's tables and supplementary files (Rummagene). Names were converted to human gene symbols, whatever the organism studied; row order is not kept.

Genes (22): SOX10 SRD5A1 HHIP DHH FOXL2 WT1 SOX9 NR0B1 FGF9 ALDH1A2 WNT4 CTNNB1 DMRT1 SOX8 SRD5A3 LRPPRC CYP26C1 ALDH1A3 AR CYP26A1 PTCH2 CYP26B1
Column: genes-10-00873.nxml--Xenopus
Caption: unigenes are also up to 3.5 times longer, which may be indicative of insertions (**Table 3**)  Sex-determining and sex differentiation gene inventory and homologous Scutiger cf. sikimmensis transcripts. Gene expression is calculated as FPKM based on RNA-seq data from six tissues; the highest gene expression level per gene over all tissues is indicated in bold. CL = cluster of several unigenesGeneALDH1A2ALDH1A3ARCTNNB1CXCR4BCYP26A1CYP26B1CYP26C1DHHDMRT1FGF9FOXL2GATA-4HHIPLRPPRCNR0B1PDGFaPDGFbPTCH2RSPO-1SOX10SOX8SOX9SRD5A1SRD5A3WNT4WT1

Paper: PMC6895926
